Paper: PMC11126984
Source: Rummagene, which extracts columns of genes from supplementary tables. Genes are given as human symbols even where the study used another organism, and not in the table's order.

Column: mmc2.xlsx-Sheet1-gene
Genes (145): ANXA2, ARID5B, ARL4C, ARPC5, ATP5MJ, C6orf15, CALB2, CALD1, CALM1, CAMK2N1, CAV1, CBX1, CCDC85B, CCN1, CD44, CD70, CENPX, CITED2, CLPTM1L, CLU, CNN1, COL1A1, CRYAB, CTAG2, CTSB, CTSL, CXCL14, DDAH2, DDX24, DHRS2, DNAJC1, DUSP1, EDIL3, EMP3, ENAH, ENC1, FHL2, FTL, GAS6, GNPTG, H1-1, H1-10, H1-4, H2AC11, H2AC12, H2AC20, H3C2, H3C4, H4C3, HAPLN1, HMGA1, HMGN2, HPS4, HSP90AA1, HSPD1, HSPE1, ID1, ID3, IGFBP5, IGFBP7, KRT17, KRT8, KRT81, LBH, LUM, MAP3K7CL, MARCKSL1, MDK, MFAP5, MIMS2, MRPL41, MT-ATP6, MT-CO1, MT-CO2, MT-CO3, MT-CYB, MT-ND4, MT1E, MT2A, MYL6, MYL9, NDUFA13, NDUFAF8, NDUFB1, NDUFS6, NEFL, NEXN, NPC2, NRG1, NTM, NUDT1, NUSAP1, OST4, PAGE2B, PCLO, PDCD5, PET100, PKIB, PLAC8, PLCG2, PMEPA1, PPP1R14B, PRAME, PRELID1, RBP1, RHOBTB3, RPL13A, RPL27A, RPL30, RPL37A, RPL38, RPS10, RPS17, RPS20, RPS21, S100A10, SAA1, SHOC1, SOD2, SOX4, SPANXB1, SPANXC, SUB1, SUGCT, TAF1D, TAGLN, TENM2, TIMP1, TK1, TMEM160, TMSB4X, TNFRSF11B, TNFRSF12A, TNNC1, TNNT1, TNNT2, TOMM40, TPM1, TUBA1A, TXNRD1, UBE2S, UGP2, VMP1, YBX3, ZNF114
